Gene lists read by software from the paper's tables and supplementary files (Rummagene). Names were converted to human gene symbols, whatever the organism studied; row order is not kept.

Genes (16): CXCL10, IL7, EGF, IL4, IL5, IL15, IL10, IL13, IL6, IL3, IL2, IL9, CCL2, FGF2, VEGFA, IL17A
Column: 12325_2020_Article_1325.nxml--Unnamed_0
Caption: severe PVR, we divided patients into three groups (Table 1). Four different growth factors, 1**2**  Overview of 31 inflammatory factors from serum samplesEGFFGF-2TGFαVEGFTNFαEotaxinGM-CSFIFNα2IFNγGROMDCsCD40LIP-10MCP-1MIP-1αMIP-1βIL-1αIL-1βIL-2IL-3IL-4IL-5IL-6IL-7IL-8IL-9IL-10IL-12 p70IL-13IL-15IL-17A

Paper: PMC7467460
